Source: Rummagene, which extracts columns of genes from supplementary tables. Genes are given as human symbols even where the study used another organism, and not in the table's order.

Genes (6): C2 C3 C4A C5 C6 C7
Column: main.nxml-Table_1-Site

Paper: PMC11620069
